Gene lists read by software from the paper's tables and supplementary files (Rummagene). Names were converted to human gene symbols, whatever the organism studied; row order is not kept.

Genes (5): DMD, KLKB1, MYOC, PCSK9, TTR
Column: main.nxml-Table_1-Target_of_gene

Paper: PMC12594903
